Paper: PMC11330956
Source: Rummagene, which extracts columns of genes from supplementary tables. Genes are given as human symbols even where the study used another organism, and not in the table's order.

Column: 43556_2024_Article_194.nxml-Table_1-Unnamed_0
Genes (10): METTL17, METTL6, METTL15, METTL8, CSKMT, METTL5, METTL13, METTL4, ETFBKMT, METTL16

Column: 43556_2024_Article_194.nxml-Table_2-Unnamed_0
Genes (8): METTL16, METTL3, METTL15, METTL13, METTL14, METTL23, METTL5, METTL4
